Paper: PMC8671287
Source: Rummagene, which extracts columns of genes from supplementary tables. Genes are given as human symbols even where the study used another organism, and not in the table's order.

Column: 10439_2021_Article_2850.nxml--ECM_genes
Caption: is the differential ECM expression that could potentially be triggered by the mutation (Table **2**)  Single cell RNA-seq for additional ECM proteinsTIMP3TIMP2TIMP4TIMP1MMP23BMMP9MMP1MMP24OSMMP15MMP25-AS1MMP2MMP14MMP24MMP16MMP28MMP3MMP21MMP10MMP11MMP17MMP19COL18A1COL3A1COL1A1COL15A1
Genes (24): MMP2, MMP21, TIMP3, COL18A1, MMP11, TIMP1, MMP1, MMP23B, MMP17, MMP9, MMP10, MMP14, MMP28, COL15A1, TIMP4, MMP19, MMP16, MMP15, COL3A1, MMP3, TIMP2, COL1A1, MMP24OS, MMP24
